Paper: PMC3072956
Source: Rummagene, which extracts columns of genes from supplementary tables. Genes are given as human symbols even where the study used another organism, and not in the table's order.

Column: 1471-2105-12-82.nxml--GENE_SYMBOL
Caption: identified ETF target gene sets in the two conditions, which are listed in Table **3**  Target genes of ETF (V$ETF_Q6) in both E2-induced and ER-deprived conditionsNUCB1HSPA9PLEC1ETF1IFITM1ADD3EFEMP1FARP1EGFRSLC39A6SLC16A1CTSHFNDC3APPP3CAHTATSF1PDCD4SPINT1CREBZFCUL2PHF21AEZH2PRAF2CEP57INPP5FWDR47USP46BCL9MYO5APARVBWIPI2ITGB4CDK5R1EHHADHINHBBKCNN1PTP4A3OVOL1SLC16A6IL13TNFAIP8NAP1L1PAK2ASPHMINK1CDC42EP3TNFRSF14SOX13PKP3ASCL1ITGAXVEGFASLC6A8PBX2EP400DNAJC13NME4KIAA0157KLC1ZC3HAV1FTLL1DOPEY1TNXBSFRS14HSF1EIF5ACD47SHMT2ROD1TSC2NAB2FADS3MCM5LOC388335SAPS3VAV3MRPL2NOC3LITGB1BP2KCNN2RAB33BIL17RCSLCO4C1GNL3L
Genes (81): ABRAXAS2 ADD3 ASCL1 ASPH BCL9 CD47 CDC42EP3 CDK5R1 CEP57 CREBZF CTSH CUL2 DNAJC13 DOP1A EFEMP1 EGFR EHHADH EIF5A EP400 ETF1 EZH2 FADS3 FARP1 FNDC3A GNL3L HSF1 HSPA9 HTATSF1 IFITM1 IL13 IL17RC INHBB INPP5F ITGAX ITGB1BP2 ITGB4 KCNN1 KCNN2 KLC1 MCM5 MINK1 MRPL2 MYO5A NAB2 NAP1L1 NME4 NOC3L NUCB1 OVOL1 PAK2 PARVB PBX2 PDCD4 PHF21A PKP3 PLEC PPP3CA PPP6R3 PRAF2 PTBP3 PTP4A3 RAB33B SHMT2 SLC16A1 SLC16A6 SLC39A6 SLC6A8 SLCO4C1 SOX13 SPINT1 SUGP2 TNFAIP8 TNFRSF14 TNXB TSC2 USP46 VAV3 VEGFA WDR47 WIPI2 ZC3HAV1

Column: 1471-2105-12-82-S2.XLS-AP1_target-GENE_SYMBOL
Caption: Figure **2**  Additional file 2Target genes of four transcript ion factors (i.e., AP-1, ER, STAT and NFκB), respectively. The target gene lists can be found in 'Target_Genes_TFs.xls'  Click here for file
Genes (15): ARGLU1 ARMC1 ASNS CLDN3 IGF1R MBNL1 OGT PTMS RAN SIAH2 SLC27A2 SLC4A7 STAT6 WAC WDR3

Column: 1471-2105-12-82-S2.XLS-ER_target-GENE_SYMBOL
Genes (61): ABHD17A ARFGEF2 BSG CAPRIN2 CBR4 CDT1 CLIC4 DYRK1B EFNB3 ELF2 EPS8L1 FARP1 FKBP8 FPGT GP1BB GPR137 GREB1 GRK2 HCFC1R1 HPGD IGFBP5 IPO4 ITSN1 JUND KLHDC3 L3MBTL1 MAP2K4 MATCAP2 MED28 MRPL2 NRG1 NT5C2 NUDT21 PALLD PDZD7 PIR PLEC POLR2J3 PRKCSH PTPA RAB32 RFK RPL18 RPL37A SEPTIN5 SLC25A16 SLC33A1 SMARCD3 SPATA20 SPON1 SUGP2 TMOD3 TNFAIP8 TNFRSF14 TSFM TTF1 VAMP3 WDR45 XIAP YARS1 ZFAND5

Column: 1471-2105-12-82-S2.XLS-STAT_target-GENE_SYMBOL
Genes (27): ARMCX3 CA1 CCDC14 CD151 CREBL2 CST3 DDAH2 IFI44L LAP3 PNPLA2 POLR2J3 PPP5C RAI14 RDH16 RNF38 RSRC2 S100P SEC23A SERPINA1 SLC27A2 SRSF1 TIAL1 TPM4 UXT VGLL1 WDR48 YBX3

Column: 1471-2105-12-82-S2.XLS-NFKB_target-GENE_SYMBOL
Genes (11): ADGRA3 BUB3 DARS1 ELAPOR1 INHBB IPO4 LAD1 PARVB PRKAR1B RARG ZBTB14
